Paper: PMC3698577
Gene lists read by software from the paper's tables and supplementary files (Rummagene). Names were converted to human gene symbols, whatever the organism studied; row order is not kept.

Column: v1.xml-Appendix-Symbol
Genes (99): ACTB, AR, AZGP1, BAD, BAG1, BCL2, BCL2L2, C3, CCNA1, CCNA2, CCND1, CCNE1, CCNE2, CD44, CDH1, CDKN1A, CDKN1B, CDKN2A, CLDN7, CLU, COL6A1, COX17, CTNNB1, CTSB, CTSD, CYP19A1, DLC1, DST, EGFR, ERBB2, ESR1, ESR2, F3, FAS, FASLG, FGF1, FLRT1, FOSL1, GABRP, GAPDH, GATA3, GNAS, GSN, HMGB1, HSPB1, ID2, IGFBP2, IL2RA, IL6, IL6R, IL6ST, ITGA6, ITGB4, JUN, KIT, KLF5, KLK5, KRT18, KRT19, KRT86, MAP2K7, MKI67, MT3, MUC1, NFYB, NGF, NGFR, NME1, PAPPA, PGR, PLAU, PPIA, PPP1R15A, PTEN, PTGS2, RAC2, RPL13A, RPL27, S100A2, SCGB1D2, SCGB2A1, SCGB2A2, SERPINA3, SERPINB5, SERPINE1, SLC7A5, SPRR1B, STC2, TFF1, TFF3, TGFA, THBS1, THBS2, THBS4, TIE1, TNFAIP2, TOP2A, TP53, VEGFA
